Paper: PMC11816160
Gene lists read by software from the paper's tables and supplementary files (Rummagene). Names were converted to human gene symbols, whatever the organism studied; row order is not kept.

Column: JCMM-29-e70413.nxml-TABLE_1-Genes
Genes (6): BGLAP, JAK1, JAK2, OSM, STAT1, STAT3
